Paper: PMC11922994
Source: Rummagene, which extracts columns of genes from supplementary tables. Genes are given as human symbols even where the study used another organism, and not in the table's order.

Column: 12328_2025_Article_2098.nxml-Table_1-Altered_gene
Genes (6): FGFR2 CDKN2A SMAD4 PIK3CA TP53 KRAS
